Source: Rummagene, which extracts columns of genes from supplementary tables. Genes are given as human symbols even where the study used another organism, and not in the table's order.

Genes (6): DNMT1, CD8A, MUC1, CDH1, BCL2, ALCAM
Column: epigenomes-10-00002.nxml-Table_3-Unnamed_0; epigenomes-10-00002.nxml-Table_4-Unnamed_0; epigenomes-10-00002.nxml-Table_5-Unnamed_0; epigenomes-10-00002.nxml-Table_6-Unnamed_0

Paper: PMC12821634
